Source: Rummagene, which extracts columns of genes from supplementary tables. Genes are given as human symbols even where the study used another organism, and not in the table's order.

Genes (126): TRIP11 FBXO32 ARHGAP24 KLHL7 FZR1 RGS2 LY86 RPS27A CNN2 HK1 PIH1D1 TMEM39A TTC17 CLIC1 ITPR2 CORO1C FCHSD1 TSTD1 PTPN22 EIF4A3 RIGI KLF11 HLA-A DRAP1 FAAP100 RFX1 MPV17 TP53INP1 MPEG1 CCND3 CLEC16A CCNH BCOR LMAN2 MEF2D KLHDC2 NFRKB KGD4 H3-3B MT-ATP8 GSN LDHB N4BP2L1 AP5S1 EGR2 SNX29 GRHPR CHPT1 CEP350 VPREB3 AMFR RPL21 RPL30 FOS FCGR2B PRKAA1 CREB3L2 SARS2 RRP15 RPL9 PPIA PRKX SLC35E2B TRIM11 RPS3A TXNIP MCL1 DCP1A MICOS10 AMMECR1 LCK ABLIM1 ERAP2 PLIN2 NUP88 SRGAP2B CD69 CXXC5 CDC123 HCK TUBA1C PDE12 XPO6 TRAF3IP2 RPL39 NOP2 NOMO1 ERGIC3 TBC1D10A CMTM6 TXN2 RGS1 DUSP2 TP53INP2 ZFP36 MRPL33 RUBCN TARS1 MT-CO1 AKIRIN1 EIF4EBP1 KAT2B NCOA3 RAB30 DDT IGBP1 JARID2 RCN2 MDH2 SYK SMARCC2 PLEK CSGALNACT1 NXF1 JUND CTSA TRAF5 SRRM2 HFE DHRS1 RHBDD2 SF3A2 IFRD1 IPO7 VPS26B PPP1R18
Column: IMCB-9999-0-s002.xlsx-Supplementary_table_9-Unnamed_6

Genes (256): RPL36AL IRF4 ABRACL CDKN1A RBM3 CAPZA2 BTN3A2 IL4R HSP90B1 HIP1R FAM32A DUSP2 TNFAIP3 STAT1 SEPTIN2 MAPK1IP1L SIGMAR1 JUNB RNF213 ZNF740 FAM50A TMEM183A IVNS1ABP CYTIP NUAK2 ANXA4 SYF2 KARS1 SPCS3 TRA2B DDX5 ADD3 LSM10 PPP1R15B PDCD6 FAM177A1 PRRC2C NFKBIA NCBP1 DDHD1 CCT5 RASSF5 DCK UBE2I ATRX ARID1B SEC61A1 CPSF7 HNRNPU LYN DDHD2 PTBP3 EIF3A PSMB9 NR4A2 BCLAF1 SRSF6 BTG2 DNAJC15 DUSP1 EIF4G2 ARHGAP30 SIGLEC10 PCBP1 MAT2A REPIN1 NDUFB5 ING4 BTF3L4 IRF9 GPR183 LCP1 CD82 RHBDF2 USP12 TMEM243 GNG10 DNAJC10 GLOD4 CHD1L RAC2 MICOS10 NBPF19 MOB3A HSPA5 ZMYM2 RPL17-C18orf32 LSM3 HERPUD1 KCNN4 CD83 SLC44A2 NAP1L1 RCN2 EIF2S3 MIOS HNRNPDL PSMA2 SAT1 HSP90AA1 DDT IER2 MRPL54 CD164 RETREG3 AKAP17A PRDX1 ZFAND2A CDC42SE2 RANBP2 PRKDC SMARCC2 HNRNPK LAPTM5 IRF1 CHD1 HPCAL1 OSGEP STRBP HDAC9 TPR SIK1 EEF1B2 PTPRC PHACTR1 STK17A ATAD2B FCRL5 PIP4K2A CCDC88A TPT1 CIB1 PLIN2 GTF2I EIF3C KPNA2 YIPF3 VCL SERBP1 PSMB8 FCRL1 PPHLN1 IFT25 PTBP1 NDUFS2 SSU72 GLO1 LILRB1 LSM7 SUB1 KXD1 UBR2 TAGAP MTHFD1 PIM2 ALOX5AP BCL2A1 CORO1C HADHB ZFP36 ETNK1 EXOSC10 FGR HSPD1 CLK1 TAP1 THOC3 CXCR5 ANXA7 PRCP TMEM59 COMMD2 SWAP70 GRHPR EEF1A1 S100A11 TXNIP IRF8 PAIP2 ADI1 NFKBID POLR2A CDC40 GLRX VCP NEK9 ATP5F1C MCL1 RPSA2 VPS4A MT-ND4 TNF MSN LSM14A PSMA6 NAA50 PLAC8 EMC6 HSPA8 TCP1 SNN MDH1 POLR2K TRAF4 MT-CO1 SUMO2 AHNAK ELP1 RBM8A FKBP2 NIPA2 SRSF3 OTUD5 CDCA7L RFXANK SLC25A3 DNM1L ST3GAL1 CCR7 LCP2 RNPS1 GTF2F1 DENND1C DNAJC8 PCK2 BCL7B NAPA SMPD4 DCPS GBF1 OAS2 NDUFA2 NDUFA12 RPL34 CD69 BLOC1S2 HNRNPR CD47 PIM3 QRICH1 KDM4C ARPP19 GABARAPL2 NCR3 HNRNPF UBA7 SMIM20 CCT3 MRPL23 CORO7 SEL1L3 H2BC12 ZRANB2 PRKACB YPEL5 BRK1
Column: IMCB-9999-0-s002.xlsx-Supplementary_table_11-Unnamed_6

Genes (909): ELAVL1 PTP4A3 SYNGR2 IFI30 NOP53 PFN1 RPLP2 NOTCH2NLB RPS23 RMDN3 S1PR1 PCMT1 RPL34 RINL CD53 RGS2 RFXANK RPS21 PMVK ABLIM1 FAHD1 PDE4D MTF2 KLHL6 GATD3 PPM1B PET100 BOLA2B NUP42 PTGES2 LBH DBI YKT6 FCRL5 RELB ANXA5 UBE2O PTP4A2 RNF220 ARLN TLE4 CYB561A3 CD22 HSP90AA1 UBE2E2 EIF2S1 PPDPF PPIB ATP5F1E SYNRG DELE1 LTB RNF115 PFDN5 DCXR RASGRP2 MRPS21 MYADM STX7 LCLAT1 ZC3H12A MGLL RPL35A ACAP2 EMP3 S100A4 SCP2 ITPA SAMD9L NHLRC2 OAS1 FAAP20 RPN1 PRDX3 OAZ1 DBNL BBLN EGLN2 POFUT4 RPL31 PPP1R21 MIEN1 DDAH2 MYBBP1A CCS PARVG SNX5 UQCC1 SPI1 NDUFA7 TAF12 HLA-B RPS15A KRCC1 TUBB6 PKIG PDS5A STK40 MS4A7 AK2 RPA2 PDK2 NAPA ANAPC4 CXCR4 ICAM3 MBD1 PLRG1 ARID5B SLC38A2 MRPL52 TLE5 CTNNB1 MINK1 ANAPC16 CCR6 AIP FCER2 CTSH MARCKSL1 HVCN1 RPL8 LRRFIP1 ISCA2 COPB2 GLRX MT-ND3 MACF1 CASP2 SYVN1 PNRC1 NRM COPS9 ARHGAP30 TRAF3IP3 IRF8 PNOC BLOC1S1 CHD7 CHCHD5 TGIF2 COX7C EFCAB14 RPL18A GPX7 KCNIP2 ITGB3BP VCL PRKCD ELAC2 MZT2B SNRNP35 RPS10-NUDT3 HLA-DQA1 SPIB RPL14 SFXN1 CUTA ZC3H12D SRM NTHL1 H3-3A SPCS2 PFDN1 OTUD5 NAA38 NDUFB2 OSTF1 DNMT1 TOMM7 CHST12 FGR ATP5ME COQ9 GDI2 HLA-DPA1 COPE GRK6 RBX1 ARL16 RPLP1 RPL15 SNX22 CLYBL SFT2D2 TMEM147 MRPS11 PIM2 SLC2A3 ITGB7 ZC3H13 NHP2 INPP5B MT-CO3 SMIM20 NECAP2 IL10RA HSD17B10 LSM3 TSPAN13 HLA-DOA MBNL3 TMSB4X SLC7A5 MEF2C KLF6 SLC61A1 CALM2 SMIM14 NCBP2AS2 NOTCH2NLC TRIM34 DNAAF10 AP2M1 NDUFA13 CYB5B RPS29 RSRP1 MZT2A NIPAL2 MTSS1 ZFP62 CSNK2B HSPB1 SNAPC2 SERP1 SF3A3 NIBAN1 MRPS7 TMBIM1 GABARAP OFD1 MT-ATP6 IFITM3 RNF213 RPS3 AP2S1 CIAO3 ZNF740 SERINC3 PPP2R1A NAPRT ADAM28 HCST DOK1 BTN3A2 CD79A TSPAN31 ABRACL CFL1 ARMC6 COMMD7 CNR2 ING4 FUT7 MTHFS RPRD1A BNIP3 DYNC1I2 GABPB1 SURF1 GPALPP1 BECN1 RPL17-C18orf32 SRGAP2B DNAJC19 MOB4 USF1 RAB1B FBXO32 LSM6 RNASEK PSMB8 RBM8A PARK7 TMEM14B ATRX KMO PTPRCAP SURF6 ABCG1 CCDC167 SHISA5 RBM12 E2F4 GNB2 PARM1 UCP2 FAU PALM2AKAP2 SUSD3 OAS2 CTSS SAT1 TCEA2 APH1A TOX CD40 SMIM10L1 AHNAK POLR3K HAUS5 SS18L2 DYNLL1 SKAP2 DOK7 TUBA1B RP9 NCF1 ZNF302 NOC4L RABGAP1L ACTG1 MT-CYB LDHA OXLD1 RPS19 UQCR10 LCP2 TRAPPC12 NSD3 TMA7 FLI1 HLA-DRB5 RPS14 FDPS RPL37 RAB10 ATXN10 CD52 GSTM1 MRPS31 XPO6 POU2AF1 CIITA HCLS1 CDCA4 DDX46 ZC3HAV1 RASA4B EXOSC6 CD27 ZNF692 CD37 UBE2J1 RUNX3 ABHD11 TMEM35B CD79B HAX1 HIBCH NDUFA11 ZFP36L1 VAMP8 SP110 RPLP0 MIF LSM10 LIMS1 SPDYE2B UBE3C TMEM203 CTDSP2 ATP6V0E1 RPS15 PDE4B DDA1 PTPN18 EIF6 RIPOR2 EIF4EBP3 MAP3K8 VPREB3 G3BP1 RPL10A TP53 BTF3L4 CXCR3 ARPC2 ITPR1 ROMO1 ETNK1 RGS16 RPS19BP1 SDHAF1 PDCD11 H2AC19 C12orf57 PTOV1 RPS10 BTN3A3 HLA-C CBFA2T3 PPM1K MTDH GYPC ACAP1 FOXP1 MRTO4 FBXW11 VPS28 SPG21 EDF1 NUGGC ANXA2 RPS16 ARF6 SWAP70 ZNF664 RPS2 ALOX5 FASTKD1 CDIPT HIVEP2 NTNG1 BIRC3 RPS12 ACCS HDHD2 SELL POLR2L REEP5 TAGLN2 UQCRQ OTUB1 SNTA1 ZNF595 DAXX ODF2L RHOC SLC25A5 KICS2 DDX17 NOTCH2NLA ACP5 FKBP1A MEA1 ZC3H7A ELOB ST3GAL1 RPS27 NME2 ARPC5 KYNU ZNF429 RPL11 RAB8A CNOT4 MICOS13 LRRC41 TRIR MPDU1 SELENOW RNPEPL1 IKZF1 MYL6 CHURC1 TMBIM4 RALBP1 POLR2J2 R3HDM4 MRPL19 PPP2R5A COA4 PYCARD POLD4 ITM2C ACSF3 STAP1 RALA WDR45 VKORC1 HSPA8 PSMB9 NINJ1 SZT2 SNU13 CYBA SPDYE2 PLP2 LAT2 UTP4 GABBR1 ST20-MTHFS YME1L1 SH3D19 IRF9 SART1 VRK3 RFC2 ISG15 MRPL58 EEF1E1 CASP7 CRIP2 LENG8 HLA-DQB1 ACTMAP CCNDBP1 RPS28 PSME2 PFKL GNG2 DYNLRB1 KLF2 TOMM6 RPSA HLA-DRB1 YWHAZ SLC43A2 NBPF26 NOP16 MVD THEMIS2 TPST2 LOC102724594 LENG1 THYN1 HLA-DMA HLA-DRA PSMD9 TUBA1A LYL1 CD82 HUS1 LPCAT1 MS4A1 TBC1D10A FDFT1 COMMD6 RPS11 HMOX1 PRDX5 UXT RNPC3 CORO1A UTP6 SEC13 APOBEC3G ATF6B ADRM1 RNF138 SOD1 QRSL1 ACTB SEMA4B ARFGEF2 AKNA TRMT112 SDHB AGO3 TRAPPC5 TIMM9 CYP51A1 FCMR RABL2A H4C3 PLEKHA3 SUN2 DAD1 CCDC32 ADK BAZ1A NCOR2 POM121C BACH2 LYAR MYL12A PUDP SYTL1 MRPL14 SSBP1 FBL RPS5 SMDT1 PSMB10 MRTFA POLR2J3 MRPL23 GLOD4 ZNF638 AP1S2 SH3BGRL3 EID1 FOS KHDRBS1 SEC24B MTPN WASHC3 MRPL48 NTMT1 PKM FGD2 RANBP2 CSRNP1 UQCR11 RPL13 HNRNPA1L2 DHRS9 TLN1 CAPZA1 TLR10 TMC8 RPL10 DNTTIP1 CLTB TERF2IP TMSB10 MITD1 ENSA ELP1 RPL35 S1PR4 PSMB1 STK38 ZNRD2 CYBC1 DNAJC16 ATP5MG SSU72 IFT20 SIT1 RPL27A ICAM2 CEP290 HPF1 ARF3 SELENOH RPS26 PDCD6 KDM6B GUCD1 UBTF C11orf24 RPL12 UBA52 EEF1G COX16 CLPB CD74 PSME1 PCBP1 CLIC4 BCL7A BRD7 RNF144B CBFA2T2 MRPL38 C2orf42 PLPP5 TRIM25 FNTA HSBP1 ATP5MC1 FUOM ALOX5AP PILRB PPOX SDHAF2 CCDC117 SAP18 PDLIM1 P2RY8 SH3BP2 TUBA1C CRIP1 CDC26 MDFIC ATP5PO RPS18 ZFP36L2 FKBP3 PSMC5 AP5S1 CDK4 TMUB2 HEXD SH2D3C RPS4Y1 EIF3E HLA-DMB PTRHD1 ITGB2 PITPNC1 RAC2 ASAH1 FTL COX5B RPS7 DDX18 TBC1D10C NIT1 GPR183 PRPF6 EHD3 RPS8 LILRB1 TRAPPC1 PSMD4 NDUFB7 SYK RGS19 SCIMP ARHGAP17 APBB1IP WBP1L SF3B4 EAF2 TTC31 PPIE TYW1 MRPS12 HSDL2 OST4 TRAPPC3 TMLHE COPS7A IER5 STX12 ENY2 ST6GAL1 WARS1 UBE2L6 HNRNPAB NUDT4 MRPL54 STRBP LSP1 DIS3 YWHAB CDK2AP2 HLA-DPB1 RAB4B TXNL4A COX17 TIMM8B TMT1A FARSB CCDC88A MT-ND6 EIF5A GMFG TECR GAPT IL13RA1 ARHGDIB SDHAF3 NUDC RPS9 EIF1AX WDR18 HIF1A XRCC5 FAM78A IKZF3 RNASEH2C IL27RA IER2 JMJD8 CCT3 LPXN SSR2 FNBP1 ETS1 C1D PRR5 RANGRF GTF2H5 CERS4 CPNE5 NUDT1 LAIR1 RPP25L ZNF160 ARL6IP5 SLF2 S100A11 THOC3 LUC7L3 GET3 NUDCD2 PIH1D1 GABARAPL2 FAF1 MVP ZNF593 SCARB1 FTH1 NSF LIMD2 NDUFB11 CDC42SE2 MYLIP RPS4X SMIM30 CLIC1 GM2A LGALS1 SNX29 PRDX4 PYURF MRPL27 INO80E RPL18 COA3 BCL6 LCK OSBPL9 BASP1 RRAS2 VIM ASTE1 BRI3BP ELOVL1 ARPC1B POLR1H RAB11A CAPG IGSF8 PPP1CA SIPA1 PDK1 SLC9B2 LAMTOR2 STX10 SLCO5A1 BST2 LTA4H BRK1 ANXA6 HDDC2 NOLC1 RPP21 HACD4 TMEM165 VAC14 NDUFS6 GNG10 HOPX LARP4B NENF RPL13A MAD1L1 CTC1 RPL28 RBM3 ATP6V0D1 MCOLN2 SLIRP SERF2 CNPPD1 MT-ATP8 IQGAP1 UBE2W PRR7 LY86 BANF1 NMT1 PPIA PRDX1 ITPR2 PIK3AP1 SH2B2 NSMCE1 MSH6 CTNND1 MLEC SLC25A37 MCRS1 ACTR3 KDM2A UGCG PCGF1 RNASEH2B IRF1 LYPLAL1 MTG2 CELF2 HMGB1 PARN HNRNPC NSMCE3 ATP6V1C1 PTPRC SMCHD1 COMMD1 ELOVL5 RPL38 RPL41 RER1 IFI35 HINT1 NDUFA3 ZMPSTE24 GSTK1 RPL32 PLLP NELFA IL4R ECHDC1 UBE2I PRR13 UTY RPL36 BBS1 POLH NUDT5 IFI16 IL2RG
Column: IMCB-9999-0-s002.xlsx-Supplementary_table_13-Unnamed_6

Genes (261): TMSB4X CXCR3 TMEM126A TPP1 HPS4 PDIA6 HLA-DQA2 RPL35 PHACTR1 ZFY CD74 RPS11 HLA-DQB1 MPC2 BACH1 TANK CTSA BTAF1 KPNB1 TNFAIP3 RPL22 RPS15A HFE HLA-DPB1 ERP29 MSN HLA-C RCN2 RPL12 RPL36 USP9Y RPL27 HERPUD1 ATF4 RPS29 NSMCE3 CCND3 MT-ND4 CHD1L PPIA ATF2 RPL34 VPS13B SNN ECE1 RPL31 SH3BGRL3 FKBP11 MTHFD1 BCL2A1 PTPRCAP SNX29 METTL9 ZNG1F PIM3 SNX22 RPL37A HLA-DRB5 CCDC167 ZMYM2 VAMP8 GMFG ZNF595 SMPD4 USP16 NDUFA2 GABPB1 MRPL44 RBM8A YIPF3 NDUFB4 NOTCH2NLC SYVN1 CTPS1 DDX5 CD83 AP2A2 NDUFB8 EXOSC9 CORO1A MARCHF7 UBE2D2 LRRC47 ZNF280D RPS27 LY86 CHKB EMC6 NAGK R3HDM4 RPS16 PNOC AKR1A1 MICOS10 NOTCH2NLA ATOX1 L3MBTL3 PHB2 HLA-DQB2 ACOT9 PSMB3 HLA-DOA PRDX5 HELZ UPF2 VPS26A EIF1AY MT-ATP8 LSM7 CERS4 CYBA CD79B RPS25 MT-CYB CD164 RPS8 SAT1 MOB3A SERF2 PRKACB TUBB6 EDF1 C19orf53 RPL14 COX6B1 PRR13 EIF4G2 RPS3A TMSB10 RPS28 CXCR5 ITM2C JUN RIPOR1 ADI1 SIGLEC10 RPS7 PAN3 NME4 FAU UBA52 DOCK11 NAP1L1 EMP3 GPR174 PARN COX6C DNAJC10 ASB6 HLA-DRB1 SAP30BP ITPR2 RNASEK RPL10A MTIF3 RPL32 CD22 CHCHD2 NDUFA13 CEP85L CORO7-PAM16 TMUB1 PCBP1 NAPRT MTPN PSMA6 MRPL28 PTPN1 KDM5D RPS10 RPL18 DHX9 MDM4 CD79A HLA-B USP39 TRAF4 TCF4 ZNF24 ETF1 BACC1 HSPD1 RPS26 PSMB2 WBP2 DENND4A RPS21 CDCA7 SOD1 H4C3 SCFD1 PSMG2 VPS13D PARP14 ARF3 TSTD1 KDELR1 SEC61G RPL35A TSPAN3 DDX3Y RBM12 KDM5B RPS4Y1 CCDC82 CD52 ADARB1 GLRX GPR183 RHEB HIGD2A RPL13A SLC2A3 NXF1 CD53 H2BC12 ARID5B BET1L UFC1 RELT TRA2B RPS5 SNX14 INPP5D PTBP3 UCP2 POMZP3 HLA-DRA FRYL RPL41 RPS18 MIEN1 SRGAP2B RPS9 TBP HSP90B1 FKBP1A PDCD5 BIN2 TAP2 DHX40 CDC42EP3 RPL8 RPS19 ARMH1 MTRF1 PFDN5 RPL38 HLA-DPA1 RPLP2 KPNA2 SREBF1 SERPINB1 ADAR COL19A1 RPS15 MZB1 RPL15 DUSP1 RPS3 HLA-DQA1
Column: IMCB-9999-0-s002.xlsx-Supplementary_table_15-Unnamed_6

Paper: PMC9878167 (part 3 of 3)
